Paper: PMC4758788
Source: Rummagene, which extracts columns of genes from supplementary tables. Genes are given as human symbols even where the study used another organism, and not in the table's order.

Column: ott-9-761.nxml--Gene_symbol
Caption: Volcano plot was used for assessing gene expression variation between the HER-**2**  The most dysregulated mRNAsORM2MMP1TMPRSS4GCNT3UGT1A7CSAG2MYOCS100A7IVLUGT1A8CXorf61PAX7LOC101929578PGCINAMYH6SLC5A5TBX10CEACAM6PGA3CST1ORM1PGA5LHFPL5FGGMMP13CSAG3S100PARHGAP36DCD
Genes (29): ARHGAP36 CEACAM6 CSAG2 CSAG3 CST1 CT83 DCD FGG GCNT3 INA IVL LHFPL5 MMP1 MMP13 MYH6 MYOC ORM1 ORM2 PAX7 PGA3 PGA5 PGC S100A7 S100P SLC5A5 TBX10 TMPRSS4 UGT1A7 UGT1A8
